Paper: PMC3638713 (part 10 of 31)
Gene lists read by software from the paper's tables and supplementary files (Rummagene). Names were converted to human gene symbols, whatever the organism studied; row order is not kept.

Column: OTT-6-447-S4.xml.xls-t-test_p-value_threshold_0_01-Unnamed_76
Caption: Health. The fold changes of genes that were upregulated in cancer are also reported (**Supplementary Table 4**)  The fold change of genes that were upregulated in cancer
Genes (853): NFIL3, PEX6, CXCL12, IL6, TSG101, PARP8, ADO, VWA8, SLIT3, LMO7, RHOD, PKD1, AHCYL1, NFE2L1, ITM2C, KRT7, IGFBP2, VSTM4, GHITM, FAS, ENAH, TENT5A, EEIG1, CDKN1A, CUL7, FARP1, NFATC4, MR1, TBX2, HIVEP2, UFM1, KDELR3, BCKDHB, AK1, SLC4A4, NFIX, BNIP3, DNASE2, CLN5, MMP19, SSBP2, COL4A2, LRP5, NID2, GNAI1, NPAS1, GPC4, TPT1, COL16A1, TMEM39A, NRBF2, ATP8B2, TMEM230, GP1BB, LMOD1, SVEP1, FTO, WNT5A, SPARC, C7orf25, POMP, ANXA11, NDEL1, SFTPC, DDIT3, LIMCH1, PFDN4, PHGDH, COL11A1, CEMIP, PDGFRB, HNMT, TOB1, MPZL1, SIAH2, GSE1, JCAD, BHLHE41, MALT1, MPHOSPH8, IGFBP4, CDK19, C2orf42, CDC37L1, DOK5, MXRA8, GAS1, GPX7, LIF, HDAC5, AMOTL2, PGM1, CYB5R1, TK2, THADA, DIP2C, TCEA1, ZNF395, CCZ1, FKBP11, MAFG, NXPH3, PDE4A, COL5A1, DKK2, CHAC1, NEO1, WASHC3, ZMYM2, SLC1A1, STK38, PTPN13, NR3C1, DUSP14, KRTAP1-1, ITFG1, RAB28, KRT17, NUAK2, HEPH, ADCY9, HMGXB3, HSPB2, PDLIM2, LGALS3BP, SMARCD3, LY6E, PGPEP1, ASPN, ITGBL1, GAS6, EMC7, C4orf46, TMEM45A, CD248, HOXC4, CTSK, COMP, STAT4, POLR3C, KRT33A, IFT57, F8, XBP1, ACOX2, ARMC9, PRR5, TMEM120B, AUTS2, TPM2, NDST1, ZNF415, COPS7A, CCDC91, CAT, DLX2, COPZ2, DCTD, KCNE4, FPR1, SERPINI1, TRO, TMCO1, HOXB2, HPS5, UNC5B, CERS6, GHR, NOTCH3, B3GALNT1, EPHA3, EPS8, ADARB1, TPD52L1, SLC35A2, CASP9, GDF5, ZNF43, MGMT, PPIC, FZD1, CYBRD1, TMEM47, SRF, STAMBP, CACNA1A, CALHM2, RCN3, LSM14B, RPL15, TRPS1, DLG5, TTC13, MYCBP2, MINDY2, OBSL1, SGCE, IGLL5, LEPROT, CACNA1C, CYP2E1, VEGFC, PRMT2, NDUFA6, SLC12A4, PPP1R3C, GPC1, COL1A2, INTS1, EXTL1, APTX, MLLT3, P4HA1, CYB561, ZNF625, NPIPB3, LOXL1, ECM1, LIN7B, DAAM2, MECP2, KLF12, PLPP3, PSMA2, SDHC, CTDSPL, ADH5, ATP13A1, SRPK2, RWDD2B, ACSS3, PSPC1, SCPEP1, DDR1, FAM8A1, BACE1, ARHGEF5, SLC9D1, PILRB, ARHGAP35, NFASC, SCML2, NPR3, SH3YL1, DSE, PLBD1, CMKLR1, SLC8A1, ATP11B, CIRSR, EIF4EBP2, ARL3, PRUNE1, SLC67A1, RANBP9, HSPB1, DEGS1, CDADC1, CST6, THRA, ADAMTS1, OR1F1, COL4A1, TRAF5, TSPAN2, ZNF529, DZIP1, TLK2, SMYD2, GCOM1, EFS, CBLB, MSR1, SERPINF1, BMP8A, ARNT, CPQ, TOM1L1, UBL3, DOK1, RAMP1, MSRB2, ENPP2, PPFIA3, DRC8, MAMLD1, CHPF, NENF, SLC1A5, MYO1B, SATB2, DCTN1, FZD7, ASS1, HDAC4, MAP1A, SRI, HSPA1B, DMPK, LOX, SNTB1, DUSP10, PSKH1, CLTCL1, SOCS6, DEPTOR, DCUN1D2, TESK1, ADAMTS2, AGAP1, ARID5B, SOWAHC, DNALI1, DOK4, YIPF2, BSCL2, ZSCAN18, EPB41L2, PCDHGC3, PRKD1, SLC31A2, ALDH7A1, WWP2, CLDN9, FTH1, RNF141, CARMIL1, RCBTB2, P3H4, CHST15, PID1, MFGE8, CLEC3B, DSCC1, CREG1, CEBPB, INHBB, EVC, NTF3, EFHD1, EIF3F, HFE, ZNF696, ING1, NOL3, CTBS, MKRN1, MGAM, LAPTM4A, MAP2K3, COL3A1, SETD4, COL8A1, HAPLN1, P2RX7, AP3S2, RRAD, CRTAP, FECH, HAS2, CNN3, LRRC15, LARP6, SPINT2, ZKSCAN7, LDLRAP1, PHYH, PGRMC1, GTF2I, MORC4, SLC2A10, OSBPL10, PAM, KDM4B, MFAP5, N4BP2L2, COL6A3, RYK, KIZ, TRPC4, NPIPB15, SUCLA2, OPTN, PTGES, PGM3, SAP18, CORO2B, STAC, COL6A2, AP2A2, DHRS7B, WDTC1, INSIG2, FAM149A, EMILIN1, CDK5RAP2, SMG8, ZNF532, PDE4DIP, PMM1, SLC7A1, OSBPL2, MIPEP, HOXA10, ANK2, NAB2, KRT34, SIK3, SLC14A1, MAGED4, TGFBR1, C1S, GRIA3, AHSG, CMKLR2, ARHGEF10L, DYNC2I1, CYP1B1, TLE4, SCRG1, OSTM1, TWIST1, LMBRD1, PCID2, SYDE1, BHMT2, PRRX1, SMIM7, CTIF, IDS, FAM114A1, FLG, SH2D4A, PPP3CB, DSP, SPCS3, AMPD2, HDDC2, TOR1A, BRD4, AGA, NGF, SLC7A5, SGCD, TBC1D19, RPS6KA2, PTPN3, YAP1, ARSB, ARNT2, SLC6A9, PEX7, GSTM2, DIPK1A, MGAT1, ANKRD6, TXNIP, NRXN2, PTK7, TRAM1, NRN1, SLC17A9, KCND3, PIGP, SIX2, SLC1A4, CREB3L1, GRAMD2B, IFNGR2, ERCC5, FAM50B, BGN, GTF3A, SMCO4, CDS1, CEBPD, RAD1, GSTM4, UROS, SERINC5, POLR2C, ZNF134, RASA4, MPC2, RASA4B, CALCOCO1, SLC39A14, FAH, ZCCHC24, SERPINE2, PEX2, MYO18A, FZD2, PLXNA1, TMEM208, ATG13, CSF1, ISCU, GPX3, CSPG4, PRPS1, POPDC3, ESD, RFNG, MAST3, FGF7, NT5DC3, MAP3K7, HIF1AN, ARHGEF40, FAM13B, MED8, FN1, TSPYL5, TSC22D1, ZNF222, TFDP2, PTGIS, PAPSS1, SORT1, VDR, TRIB2, CRYAB, CASP2, DZIP3, TP53I11, PPP2R3A, ZFP64, H1-2, ID4, CCN4, KCNK1, IL11RA, SRD5A1, CCPG1, GSN, LYRM9, DYNC1I1, SBF1, HAS1, C21orf91, GPR176, HOXC6, FOXD1, KDELR2, COL1A1, EYA2, EPB41L1, LRP1, ASAH1, RAB31, VEGFA, PRAF2, TPBG, THY1, HACD2, DDAH1, CGREF1, ZNF20, SLC49A3, BBS4, BAIAP2, SLC25A4, SLC22A17, UPF3A, UTP14C, CDC42EP3, MEGF6, P4HA2, SLC35H1, ADAM12, CUL4A, RIPOR2, PSAT1, RFTN1, PSMC2, MDFIC, COL6A1, PDHB, DTX3, RASA3, ABHD10, MSRB1, DENND2B, LDB3, NME5, SCYL3, ASB1, PDZRN3, UST, ALDH18A1, RBPJ, GLS, URI1, DACT1, BCL6, AOPEP, KIF3B, KIRREL1, RNASEH1, MIOS, MEOX1, HDLBP, RDH5, NBR1, NQO2, YIPF6, ATP10A, MXI1, PLEKHA4, BET1, CFAP69, FNDC3A, ZKSCAN5, P4HTM, UCHL3, CDC16, CARS2, HSPA12A, PIP4K2C, VKORC1, CALD1, PLCB2, TNFRSF11B, TMEM231, PHF11, COL7A1, GSTM1, CLEC11A, BMPR1A, IQCH, TCTN3, HEXIM1, CA12, NDN, LITAF, WTAP, RHOQ, SLC6A6, ERBB2, FST, ITGB5, MRPS33, KDM4C, PALLD, GRIK2, PC, ATXN10, PEX19, GPNMB, TFDP1, PITX2, KCNK2, PJA1, SOX9, SPRED2, PPIB, HOXC5, STC2, CCDC25, IL1R1, ISLR, SYNC, SOCS5, EHD3, DCN, COX7A1, TGDS, TCTN1, LMCD1, TRIM16, KIF16B, TMEM214, COPS8, NAP1L3, MAGED4B, RER1, WBP4, TEAD3, PXDN, RAB1A, CYB5A, HERPUD1, SPTBN1, CCNO, MCCC2, EMX2, XYLT1, NSF, HACD1, NUPR1, AMPD3, ADD3, CADM1, TOM1, SMUG1, RNF41, ELN, FOSL2, EPHX1, LIMS2, TPST2, CAP2, RPL31, MLX, ALDH4A1, PLXNB2, DNAJC12, AHR, HOXC10, PLIN2, ATRNL1, THBS2, HSPA1A, BET1L, FAM20B, THBS1, CBX4, SLC31A1, C11orf24, NCDN, ARHGEF6, HSD17B6, SEC24D, WNT7A, PNN, MRC2, SIX1, VCAM1, LYRM1, MYLK, ZNF667, SPOP, MMP17, CSRP2, MOXD1, ALDH3B1, DERL1, TTC23, HSPB6, B4GALT1, ZNF468, PINK1, HEXA, BAHCC1, PRKRA, POLD2, RRAGA, TBX3, GREM2, PIGV, CCT6B, EHBP1, SLC1A3, FBXO9, MXRA7, CDKAL1, GREM1, LAMP1, KCTD12, PGAP4, SOX11, CHST3, VGLL3, SERF2, PTS, OSMR, TMEM59, COL8A2, ARHGEF9, ZHX3, DNAJB9, FOXF2, CD74, IRX5, MSC, AKAP11, ECM2, GPR68, RWDD1, HSPB7, MAPRE3, UBE2I, ANKRA2, ITGA7, NQO1, HOMER1, STAT1, TSFM, SLC39A6, PSG3, DNAJC15, PDGFRA, SNRNP27, BICC1, FAT1, ZNF506, TM9SF2, FHL1, NKX6-1, NAXD, FKBP9, UCHL1, CAMTA2, ITM2B, TPM1, EIF5A, CREBL2, PCK2, ARHGEF17, SIDT2, LCMT2, ACTA2, IQSEC1, ATP2B1, SLC36A1, ALG5, SPRY1, MOCS2, FBLN5, PAMR1, CDH11, AKIP1, ERLIN2, TPCN1, SPEG, LUM, AZI2, RNH1, BRD3OS, TSC22D3, COMT, LRP3, SMAD7, TOMM7, ADM, ZNF528, PYCR1, IGF2R, WNT5B, CCZ1B, IPO5, RAB4A, SPAG16, ME1, DLG3, LHFPL6, IFT38, ARHGAP1, FGFR1, TIMP3, MFAP3L, ANTXR1

Column: OTT-6-447-S4.xml.xls-t-test_p-value_threshold_0_01-Unnamed_78
Caption: Health. The fold changes of genes that were upregulated in cancer are also reported (**Supplementary Table 4**)  The fold change of genes that were upregulated in cancer
Genes (470): NDUFB8, DKC1, NME2, RPL3, EIF3A, CDK5, INTS14, H1-2, RPL13, CR1, FHL1, NT5C, CHAF1A, NUCB1, KAT6A, HACL2, CHTOP, DDRGK1, MED16, PDAP1, HLA-B, ZNF174, NDUFS8, RNF31, STAT5B, TIMM10, ETFB, SPN, EXOC7, BLOC1S1, C9orf40, CLEC3B, WDR45, SQLE, GNAS, FTL, CTSA, FADS2, SMARCA4, MATK, C1orf115, CTDSP1, AKR7A2, SLC49A3, EDA, TBP, NDUFA10, STAT5A, ABHD14A, PSMB6, CSRP1, ARHGAP22, HSBP1, RPLP0, NUP210, LAS1L, TPI1, SKP2, SREBF1, ATIC, PIEZO1, MGAT1, LMAN2, TTLL12, ILF3, STAT1, AP2B1, BST2, KHSRP, COA4, SMO, SERF2, MYL4, NPRL2, PUS1, ATP5MC2, ELAVL1, MCAM, GMDS, ACTB, C12orf43, PEPD, IDH2, DCAKD, CNOT4, HYPK, IL2RG, RANGAP1, ACAA1, HLA-G, HRH1, UBL5, MRPS34, NUP98, LIMD1, RHOC, R3HDM4, GTF2F1, CALM3, GCN1, CDK4, NUCKS1, TNFSF10, HLA-DRB1, GAPDH, CTSD, RPL8, RAC2, ARHGAP35, NFKB2, NUDCD3, CBX6, SOX12, SMG7, SMARCE1, LY6E, NDUFV1, TRMT112, H4C3, EIF4EBP1, SF3A1, SLC1A5, VCP, THRA, GPX1, TP53I3, NAGK, NDUFC2, EIF4B, RDH16, HLA-DRB5, GALNT2, BLVRB, TARBP2, H3-3A, CD74, HK2, RALY, MACIR, POP5, APMAP, MRPS18A, CDK2, PAFAH1B3, NCBP2, RPS9, BANF1, ATF5, NDUFB7, BLTP2, NONO, KPNB1, NFE2L1, B3GALT4, ZMAT5, EEF1D, DUSP21, EXOSC4, TPM1, COX5B, SRM, LAPTM4B, RPS2, COX4I1, PSMB2, RHEB, PNN, PHB1, ESRRG, MRPL24, SLC19A1, STAT2, HNRNPAB, IVD, DOCK2, ANXA10, PSMD4, DUT, YBX3, FKBP5, ADD1, PIH1D1, DNPH1, FBXW4, CYBA, DDX41, EIF3G, HLA-DRB4, HSPB1, ZFP36L2, RPS15, GRN, ALDOA, CD36, NDUFS7, TUBB, PKLR, ZNRD2, ENO1, H4C2, PSMC3, CPSF1, EDF1, VPS16, DPM2, CBR1, PSMD10, ARID1A, H1-3, GSE1, HOXB6, GATD3, IFNA8, CYB5B, B4GALT2, SDHD, ELOB, SLC9A1, ACY1, ICAM2, RAB3IL1, PA2G4, PTPRJ, STXBP2, SF3B2, ITPA, ITGA2B, ELAC2, PLXND1, VANGL1, HMGA1, SEC14L2, PLPBP, RIC8A, PSMC5, LSP1, CYREN, STAT3, MAT2A, ABCD4, SIVA1, PPT2, HABP2, SPTLC2, MIF, SLC25A22, MIS18A, THSD7A, PPP6R1, CNPY2, OBSL1, MSN, DNAJC4, MYH9, SERBP1, MRTO4, ETNK2, ABCC10, ZNHIT1, INF2, SRSF3, GFUS, NME1-NME2, RPL29, COIL, ITPKC, SPINT1, PPP1CA, RHOT2, INTS5, MTA1, HRAS, NAPA, PQBP1, XRCC6, SNURF, MAX, LARP4B, KCNJ8, CLTB, RASA4, CD81, IDH3G, UQCC1, SZT2, HOXA10, NUMA1, EBNA1BP2, CBFA2T2, POLR2G, MRPS7, FLOT1, FAM47E, PRMT1, PEBP1, FSCN1, LSM4, ZNF384, IL4R, SLC48A1, CYC1, C2orf42, PLAU, FASTKD4, CLU, ATP6V0E1, SELPLG, SYNJ2, HTR6, COCH, SNX17, TIMM13, RAD23A, TAF15, THTPA, CCS, NUDC, YARS1, CNOT9, CREB1, MEA1, CLCC1, SERPING1, KANK3, GTF2I, CCT7, CCNL2, TRIM14, BCR, HNRNPM, ARFGAP2, NDUFC1, STIP1, GLYR1, MAP4, KDM1A, COMMD4, METTL13, SNRNP70, EIF3K, AIMP2, HLA-F, EFEMP1, FKBP2, NUBP2, RASA4B, GPATCH4, SMARCB1, TK2, PRUNE1, COQ9, MAST4, FXR2, TRIM27, SCRIB, STBD1, PPDPF, PSMF1, NOP56, HUWE1, FKBP4, GRHPR, NR1D1, HBD, NAP1L4, CPNE1, TUBG1, PTMS, SOD2, SFSWAP, PAM16, NDFIP1, EHD2, PSAP, FLII, BCAP31, REX1BD, MYL6B, SRRD, ELF4, ACADS, PFN1, SDHC, LAMTOR2, SRI, HLA-DRA, LPCAT1, AIP, TRAPPC6A, PIM1, CHD4, NEDD8, ANKLE2, ALS2CL, PKM, ECI2, EWSR1, MYG1, RPL18, TXN2, CAPZB, TALDO1, SCAMP2, MFNG, DCTN1, PPP1R13B, CDK2AP2, TAS2R16, FGFR2, CHMP4A, SF3B3, ILK, LAMTOR5, MLEC, LAMP1, AKIP1, F2RL1, RABAC1, JRK, TEX264, NDUFA13, DALRD3, ALAD, NAGPA, SDHA, DPH2, PSMB5, OAZ1, MYDGF, ZKSCAN4, DDX18, DCLRE1A, TAL1, SLC16A3, PSMB4, RPA1, DDX39A, SNRPN, DAG1, DGUOK, GLG1, MRPL20, FDPS, H2AZ2, ITIH3, SLC26A2, BAG6, AARSD1, CCR1, PDCD11, EIF3B, HLA-DRB3, RAP2A, GSTP1, PSMD13, ATP5IF1, ARPC1A, MED12, FAM50A, ZNF671, CLPTM1, PLCH1, TRIM28, SLC43A3, ERAL1, PPP1R14B, CCHCR1, MADD, RPL18A, TLE3

Column: OTT-6-447-S4.xml.xls-t-test_p-value_threshold_0_01-Unnamed_80
Caption: Health. The fold changes of genes that were upregulated in cancer are also reported (**Supplementary Table 4**)  The fold change of genes that were upregulated in cancer
Genes (177): GAGE12I, PEX16, TXNRD2, SMUG1, PSD4, CCS, PC, UBAP2L, GAGE12D, DNAH17, GAGE2E, GAGE12E, IL1B, GAGE4, ABCC5, CTSE, PPIE, RMND5B, SP100, RAD23A, PGGHG, EWSR1, ILKAP, AIP, NSUN5, U2AF2, NPHP1, ZNF710, CMKLR1, NBL1, CBX6, KIAA0753, LMO2, GAGE12C, SMARCC1, ELMO2, SERF2, PI3, DCAKD, XYLT2, TRMT1, FSCN1, KMT5B, PILRB, ITGA2B, HPS1, PPP1CA, QTRT1, MRPL4, F2RL1, SNAPC5, GAGE8, GAGE7, PABPN1, NDUFA13, PSMB4, ATP5MC2, ZFP36L2, VPS28, HLF, XPO7, STXBP2, MAT2A, GAGE2C, PAFAH2, CYP2C8, SULT1E1, VPS37B, MTSS1, POGZ, CCNL2, NEK3, DHX34, GAGE12F, SF3A1, RPL18A, NUCB1, CDK10, SH3BGR, SNX1, ERCC3, GTF2A1, EZH1, NOL6, INPP5B, EIF3G, SERPINH1, ZNF133, EHD2, TMED1, TXN2, RCC1L, TCF20, DDX17, OXLD1, GAGE2A, RIC8A, GAGE1, MYH10, NOP56, RHCE, FKBP5, CDK5RAP3, GAGE6, ZNF175, DUS1L, ABCF3, SNRNP70, EIF1, TMEM147, SRSF5, COPS7B, GRIK5, LAMP1, INTS5, CLPB, AKR1C1, KEAP1, TUBGCP4, LRCH3, CEP250, TMEM140, ADORA1, OGT, CISH, OAZ1, CIB1, NAB2, PHKA2, SLC19A1, P2RY1, SLC16A3, IARS1, NUMA1, MAST3, ADORA2B, MUS81, GAGE12H, GHR, CYC1, FHOD1, NT5C, LGALSL, PARG, ALDOA, KCNH2, GAGE5, ATG9A, SH2D1A, CHKB, LUC7L, HLA-C, APBB1, GAGE2D, PIM1, STAT3, PTPN1, GAGE12J, CHTOP, LSM4, SMPD1, TIMP3, POLR3D, SNRPC, TOR4A, RBM5, NUP210, SLC48A1, RNF31, THOC6, LUC7L3, MRPS7, GTPBP6, RPL8, GAGE12G, CSRP1, CBY1

Column: OTT-6-447-S4.xml.xls-t-test_p-value_threshold_0_01-Unnamed_82
Caption: Health. The fold changes of genes that were upregulated in cancer are also reported (**Supplementary Table 4**)  The fold change of genes that were upregulated in cancer
Genes (212): OGFR, TUBA1C, ALDOA, NENF, EXOSC4, CTBP1, ZNF692, DNPH1, LATS1, SREBF1, RPL29, UBAP2L, STAT5A, INTS3, PACRG, MLEC, STAT5B, SPNS1, ERI3, SRRT, RPL28, TOMM40, NUP42, MRPL24, RPL13A, FTH1, IFRD2, USP11, SH2B1, SRI, PILRB, HUWE1, NDUFS8, THADA, EIF4B, NPAS2, ACLY, ATP6V0D1, PAGR1, WDR73, TCF15, CTSA, GYG2, BCAT2, PQBP1, NOP2, FKBP2, HSPD1, ABCB6, SZT2, ANKRD28, SLA, ERAL1, DDX18, MMP11, IQCE, CDK6, CAVIN2, CCR1, PSMF1, PAK4, MRPL28, MRPS2, NME1-NME2, LXN, ZNHIT1, MAP4, NBL1, PTPRCAP, LAPTM4B, MAT2A, ACD, PNPLA6, PIGC, TROAP, ILKAP, BST2, IFITM3, POLR2A, CDH15, B3GAT3, RAC2, LAMA2, DCAF11, EMID1, RAD23A, HP1BP3, PSD4, LHB, FLAD1, FGA, ACY1, H2AC25, EEF1D, CSRP1, LEPR, RNPEP, VPS28, NDUFV1, THNSL1, ETFB, SHARPIN, POLR2D, TMED3, P2RY1, ADARB1, MRTFA, APLP2, ABHD14A, LAT, EIF2B1, MIF, HOXB8, VPS16, FHIP2B, PHACTR4, MYC, LMAN2, ELMO2, TPI1, EWSR1, NIPAL3, IFITM2, LIG3, LMO2, FBL, THOC6, CASP10, RBM10, EIF3B, ATP6V1G2, GPX4, SNRNP70, TOR4A, PTPA, ATP2A3, MYL4, SNRPB, RPS9, FES, BAZ1B, TXNIP, PTPN1, PRKCSH, DALRD3, PFDN6, IMPDH2, GOLGA8A, ANGPT1, CAMKK2, TFR2, SELPLG, NOLC1, PEPD, ECH1, ITSN1, HNRNPAB, RPS2, ZNF821, TNFRSF1A, POLR2I, FKBP11, PAF1, RNF8, PPP1R3D, SRSF2, NSUN5, HILPDA, CPNE1, LUC7L, POLR1G, UROD, CCDC22, RPL8, NFE2, RPL18A, FGF14, SLC16A3, LRRC20, RUNX1, SMARCA2, CLK2, TGM2, GOLGA8B, EIF5A, TAL1, SCAMP1, HSP90AB1, ACTB, SERBP1, COMMD4, HLA-C, AP2M1, GPATCH4, ZER1, LSP1, COQ4, TPP1, TBC1D13, FAM117A, MED12, CLN6, TRO, UBTF, GRWD1, BAHD1, ICAM3, NME2, MPL, SETD5, PPIE, CAPZB

Column: OTT-6-447-S4.xml.xls-t-test_p-value_threshold_0_01-Unnamed_84
Caption: Health. The fold changes of genes that were upregulated in cancer are also reported (**Supplementary Table 4**)  The fold change of genes that were upregulated in cancer
Genes (162): SEMA4C, NFE2, UMPS, MYCT1, SLC27A5, NDUFV1, IDH3G, ACAA2, RABGAP1, SULT1A1, LMNB2, UBE2L3, RHOC, KPNA1, IQSEC3, WIPI2, OLIG2, CSF1, TXNIP, LAPTM4B, PRKCSH, CHTOP, CGREF1, SRM, ALAD, VAPB, H2AC7, REEP4, SCD, ZNF395, SEC24C, TLE5, HMGN4, PRPF19, BAG2, BLTP2, HMGA1, ACLY, SMAD3, TGFB1, SPON1, DDX56, UBA7, NELFE, FIS1, POU2F1, POLD4, TUBB, TNK2, RHBDD3, HPS5, SLC25A1, EVL, RBM10, VPS39, TMEM177, PDCD6, SERF2, VPS28, MACO1, APMAP, ARHGAP22, ST13, REC8, RAC2, COX17, RHD, CLU, LSM6, RRP1, RTF2, TECR, GTF2F1, H3C4, TIAM2, HDLBP, RCC1L, PKN1, RARS1, HUWE1, COA4, DUSP3, ATP5IF1, GLG1, FKBP1A, RPL8, MAN2A2, GART, TPM1, GADD45GIP1, FADS2, HYPK, HSBP1, PTOV1, PSMC5, MED8, MRPL24, SNX17, NME4, CTDSPL, FTL, VCP, ELOB, LYN, CD2BP2, CPSF4, TAF4, HDHD3, TMED3, CHD4, FEN1, ARID1A, F2RL1, MPV17, IP6K1, CPQ, TFCP2, IMP3, CCT3, DHFR, RETREG2, BANF1, TBC1D5, SNAP29, CHRM3, PSMD1, MED12, SMARCE1, EXOSC4, CAPZB, GAA, LYL1, UBA1, DDX23, SPTLC2, DNPEP, TM9SF4, OAZ1, SULT1A4, TMEM140, GMPR, VRK3, STUB1, MIF, NDUFB8, SPIN1, CSRP1, BAG1, NOP56, CAVIN1, YBX3, PCMT1, RAD23A, ACOX1, CTSB, EDF1, SLC37A4, CIAO1, SLC52A2, SULT1A3, GPKOW, P2RX5

Column: OTT-6-447-S4.xml.xls-t-test_p-value_threshold_0_01-Unnamed_86
Caption: Health. The fold changes of genes that were upregulated in cancer are also reported (**Supplementary Table 4**)  The fold change of genes that were upregulated in cancer
Genes (173): WDR1, RAE1, WDR33, USP14, MAPK6, TARS1, MUL1, SUMO2, SLC39A4, URB1, XK, ANKRD49, TPI1, RFC3, TENT5A, RHCE, ISCA1, C10orf88, GORASP2, ZNF552, WDR41, LRRC8B, LSS, UBE2D1, RSU1, APOOL, DUSP7, NDUFC1, DECR2, SLC30A1, SREBF1, URI1, SP100, NAT1, BAZ1A, LAMP2, ZNF468, ERP44, SLC39A14, DAZAP2, BEX1, CREG1, KYNU, TPP1, ST7, USP48, NPM1, U2SURP, PCNP, ELF4, CLTA, NXT2, ETF1, XPNPEP1, LSM1, SLC39A8, RPN2, RGS10, FASTKD5, RAB33B, RAB5IF, HPSE, COX11, GALNT12, IFIT5, SULT1B1, SRD5A3, KANSL2, FAS, ZNF267, PPBP, RNF11, CORO1C, MSMO1, COBLL1, RBMX, BAG5, ZNF14, MED8, PAICS, SSX2IP, SRD5A1, SOCS5, MYCN, NUMB, SAR1A, SLC16A1, VDR, UFM1, TNPO2, SCD, NSDHL, TIMM17A, PARVB, SNX3, NR1I3, BZW1, STAT1, RRP1B, MRPS35, BAG4, YES1, FKBP1B, FKBP10, STUM, COPS2, PSTPIP2, MTERF1, SEC24D, VPS13B, TRAPPC4, SEC31A, ADAR, ELP1, CD44, EXT2, RETREG2, ZNF35, PAPOLA, API5, STOM, DSTN, EIF4B, UBXN2B, ASNSD1, TUBB2A, EIF1B, ANXA4, CCND2, NOP14, MERTK, MEST, AIF1, GOLGA7, ZNF410, PNN, PTPN2, PAIP1, CAT, ITM2A, MTMR2, RPL17, DDX18, CANX, EIF1AX, MICAL2, CLP1, MAD2L1BP, RHD, TIMM8A, ITPR2, NENF, ZNF443, E2F6, ANP32B, CYP2C18, H2AZ2, MTRR, CYP51A1, DYNLL1, PSMD12, UBE2E3, TBC1D13, ATP5F1E, ZNF134, PRKAB2, KCNK5, CFH, NET1, ROPN1B, EIF2AK2, ZNF518A, AP1G1

Column: OTT-6-447-S4.xml.xls-t-test_p-value_threshold_0_01-Unnamed_94
Caption: Health. The fold changes of genes that were upregulated in cancer are also reported (**Supplementary Table 4**)  The fold change of genes that were upregulated in cancer
Genes (1015): SUPT6H, DHX36, LRRC49, PJA2, ZSCAN9, ZNF420, ATP6V0A1, BCR, PHF1, CYB5D1, PRRC2B, CD99L2, PCDHGB2, TMCC1, B3GNT4, ATP8A2, RUFY3, ELOA, CLSTN2, NR2C1, BSCL2, RABGAP1, SNX13, FOXK1, NSMCE3, PCDHA10, TUT4, GPR161, APOBEC3G, SUPT7L, PUM1, ARHGEF26, SIN3A, HIVEP3, GAMT, TTC7B, CHD4, METTL16, MPL, EMC1, SEZ6L2, TMEM259, VPS52, PTPRN2, CACNA1H, TNK2, KIZ, CALCA, CDK12, COX4I1, PRPF4, NGDN, PHC1, CACNB2, DHX29, ADGRD1, BEX3, AMER3, NUDCD3, NAV1, BAZ1B, BLMH, PCDHGA5, CEP15, CES1, VOPP1, FAM241B, ZMYM3, H2AC18, ABHD16A, SPRR4, RFX5, PDE6B, SKP1, LRRC61, FOXJ3, RC3H2, HACD3, WDR48, ZFHX3, ALG1, SEMA4F, PCDHGC3, KIF1A, SFMBT1, PLAAT3, PIK3CA, KLF16, JKAMP, USP11, SYNE1, RIMBP2, USP30, TCEAL4, PHF3, SCGN, WDR54, ZNF33A, BICDL1, CRNKL1, CYLD, PGAP4, DACH1, LIX1L, DNAL1, CCDC159, PGM2L1, MDH1B, PCDHA6, PHC2, E4F1, MTNAP1, KCTD12, SH2D3C, KCTD7, ELP6, HDGFL3, KCTD1, NME3, PKM, CRAMP1, LMF2, MRTFB, IFT122, CRYM, TNKS, CMTM8, ZBED5, SAMTOR, IFI44, VEGFB, FUZ, LY6H, PRRT1, MYO5A, ZNF512, DBN1, ABI2, ZNF579, MEIOC, NUMA1, ZNF287, PCDHGA11, SSTR2, KIF12, BBX, HIPK2, TP53BP1, TAF6, ENKD1, ROPN1L, APBB1, GNAQ, ARID1A, BICRAL, INKA2, PCDHA7, ULK2, CPEB1, UCP2, NSL1, ANKRD18A, LTBP3, SUSD4, RAC3, SPATA6, CBX1, BFAR, TMF1, TMEM141, EXD2, ZNF142, UBE2H, PATZ1, PSPC1, DPP10, SUMO2, FAM174B, PCDHAC1, ZNF419, LOC389831, HR, PCDHA4, TTLL1, RFC1, CACNA1C, TARS2, CSRNP3, RTN1, ADGRG1, LRCH3, FBXW11, TASOR2, GCOM1, DICER1, ASXL2, PIGK, ZNF260, ST6GALNAC5, CXXC5, CERS5, AHCTF1, ALDH1A2, MED12, PRICKLE1, USP20, SNRNP35, THAP2, SLU7, FEZ2, IGSF10, RLIM, CCDC181, MACF1, TNXB, PLS3, BBS9, PRKAA2, PPFIBP1, GNA12, CAND2, CLSTN3, POFUT2, FBXO33, DSCAM, CCDC74A, IFT25, FAM216A, ARMH1, TFE3, KIDINS220, ROM1, SNX21, ZNF250, NPR2, XYLB, FAM162A, ST3GAL1, SLC25A28, ZNF74, KCNK12, TPH1, MEF2A, CFAP97, IFT56, HNRNPDL, ZNF76, SLC15A4, DDX17, TSTD1, PCDHA9, SNAPC4, ICA1L, IQSEC1, HMCES, ELP5, ARNT2, ATRX, ZNF200, POLR3E, MAN1B1, WIPI2, WWC2, MED20, ZC3H7A, DNAJB6, RBM15B, PACRGL, TMEM230, ZNF740, ELP1, AGAP3, CFAP418, OTUD3, SGCB, TSHZ1, NINL, FAM171B, GLS2, HSPA4L, GNB5, PLAA, SIK3, DCTD, CCDC24, PTMS, ASB7, ZNF496, PCDHA12, SSBP4, DNAJC27, PCDHGA6, YJEFN3, SLF2, ZBTB24, RBMS1, FEV, TSPYL5, MGAT4C, ATP2A2, LHFPL4, KIF13A, ZNF14, TMED8, MANBAL, MYEF2, LAS1L, MAP3K12, PPP1R35, CHST10, ICE2, EYA3, SON, CNPY3, PDS5B, POLDIP3, ZNF580, KRI1, LPCAT1, SETD5, AAR2, TAC1, ZNF322, GPALPP1, ADA2, CDK13, CERCAM, C1QTNF3, SARNP, ZXDC, PRR4, BBS4, HECTD4, FXR1, IFNAR1, TMEM135, CASZ1, ZDBF2, PHIP, PLXNC1, GTF2F1, TRRAP, NAP1L2, RNF180, GSK3B, METTL3, DNAJC6, VPS37D, FAM174A, CEP68, BCLAF1, BCL2L2, COPS4, DCTN1, U2SURP, PCDHGA7, CLCN4, YY1AP1, ELP3, MRPS14, HIC2, APOL1, PRPF40A, SMARCA1, SOX4, CTSF, TP53BP2, RAB9B, WNK4, PRKCA, CSTF3, MED29, ZNF559, ZNF585A, LZTS1, UAP1L1, GGA2, AIP, DDAH2, FAM161A, CLN5, ATN1, LIPT1, MCF2L, BRAP, ZNF689, RAB3GAP2, PHTF1, DPP7, FUBP1, ENPP5, MANEAL, PRKCH, UPF3A, PWP1, DGKE, FBXO31, WWC3, MPP2, ZRSR2, LCORL, NIN, C1GALT1C1, CCDC50, TMEM107, FURIN, MX2, SLC46A1, GPR155, ZNF684, RWDD2A, WAC, CDK14, CREBRF, HMGN3, R3HCC1, LUC7L, TRAK1, PEX14, GGA1, ZNF544, SCAMP1, RABGAP1L, MRPS26, NUDT17, SGCE, PCDHGB5, SLC1A4, NFYB, KIF3C, PPP1R21, CADPS, SLC16A2, MAPK15, PDE4DIP, MAMLD1, IP6K1, IP6K2, HIPK1, ANGEL2, NDFIP1, NPTXR, CLASP1, PPP6R1, ASH1L, CEP97, GID8, REXO4, PIKFYVE, CSNK1A1, TMEM163, FBXL4, ZNF709, NPHP4, RABEP2, WDR5B, FBXL2, PRKRIP1, HSD11B1L, FAM167A, PRPH2, ERCC3, ZNF777, LAGE3, DYNLRB1, TOGARAM1, SMIM11, SLC39A13, ISYNA1, ATP6V0E2, DHX30, PCDHAC2, REV1, WBP4, TMEM65, PIN1, ABCA3, RPS6KB1, PNMA2, PIN4, SNU13, IFT52, ZRANB3, SMAP2, RCOR3, PEX5, CCDC57, KLC2, NHS, ARHGEF7, TMEM88, TBCB, NATD1, CTBP1, STXBP5L, DNM1, EML3, CA5B, RTL5, PDLIM7, RPAIN, TMEM17, NAP1L1, ABCA2, CUEDC2, TTC5, GNAI2, TCAF1, PIP4K2B, RIMKLB, YLPM1, XPA, ZNF444, PNMA1, FBXO41, KTN1, NCDN, ARL8A, DENND11, AP3M2, SRP72, SNAP91, XPO5, ABCC5, RIPK4, ZBTB4, DNAJC12, TMTC1, MAP9, PARP2, AKT3, APPBP2, IFT80, PCDHA11, DENND5A, GABRB3, MATR3, KIR2DL3, C10orf88, STX1A, GABRQ, KANSL3, ZBED11, CRY2, SUN5, ZC3H11A, B3GALT6, PPOX, PRRC2A, LLGL2, RABEP1, CSGALNACT2, DCAF10, COBLL1, NFATC4, ABHD14A, UQCC2, PCDHGA8, LRP3, ATP1B2, ZNF451, THTPA, ANAPC5, CCT6A, B9D2, GP1BB, BRAT1, LYST, KAT6A, N4BP2L1, TMEM170B, TSGA10, C6orf141, SERGEF, PCDHGB1, FAM186A, P4HTM, DNAJC18, SIPA1L1, RASA1, ZNF83, DDX50, RBM17, KLHL29, ZNF281, MTRFR, CHD3, EPM2AIP1, SIRT3, MEAF6, ZDHHC17, ZSCAN21, PRPF8, COQ8A, MTSS1, PCDHGC4, ATCAY, MECP2, LPIN1, AP3B2, ARHGAP5, SUPT16H, MSI2, FASTKD2, ATL1, INSR, TMEM132A, SAMD15, SLC25A12, CCP110, SMIM7, POLR1E, LYRM9, CT83, PCDHGB3, PHOSPHO1, PER3, SPPL2C, PHF10, FKBP14, NXPE3, PHF12, CIPC, TRIQK, TNFRSF19, BTF3L4, PIGQ, ZNF417, H2AC19, ZNF410, PPP1R12A, NRSN2, SLC7A8, PHC3, REEP1, UBE2E2, PRPF19, MAGI2, MAFK, FKBP8, BPNT2, CNTN1, SNW1, FKRP, CSRNP2, FRMD4B, APLN, HNRNPU, UBXN7, DCAF15, ZNF548, MADD, NCALD, FTSJ3, ETV1, CHGA, DSTYK, RXYLT1, MAP1LC3A, METRN, EPHA8, SAMD11, DAB1, ALKBH2, GTF2H4, GEMIN5, PAF1, USP36, ERI3, ZNF473, SAMD8, NAA40, PCDHGA4, CCDC74B, RTN2, CDS2, SLC2A11, PMF1, RET, PCDHGA10, AMN1, TMEM8B, ABHD8, STAG2, PTPRS, PCDHGA12, C1orf56, NT5C3B, PCDHGB6, CCDC117, MTERF2, PAWR, STAG1, SMARCC2, IKZF4, SETBP1, ANXA7, TXNDC16, COX20, HNRNPC, NOVA1, ATP1A3, PRMT9, SYT11, CISD1, SNX29, CDC42EP3, NFIC, CPN1, DGCR6, TCP11L1, USP31, DRC10, SF3A2, ZNF653, ZBTB47, ISCA2, ZHX2, SLC39A6, ATXN2, COQ10A, DEMA1, APEH, APH1B, SYP, SLC23A2, ABTB1, TMEM201, GABPB2, USP32, TNRC6A, NKX2-2, FTO, SPTBN4, PQBP1, SPAG16, TRPS1, UBE2O, FSD1L, RPL31, SUGP2, ATP11C, CCDC92, NMRAL1, ZMYND11, MPRIP, UBE3B, ZNF490, FLYWCH2, RNF145, PCDHA1, OVCA2, CIRBP, PCDHGA9, STARD13, RNF4, PBXIP1, KPNA6, ZNF12, MOB3A, TASP1, PAM, A1BG, ZNF665, LRRC27, MACROH2A2, CAMK2N2, RAB3C, KCNH2, GLRA3, MNT, TRIM13, KIF5A, CDC73, GRIK3, RAI2, ATP10D, SHFL, THUMPD3, DPH1, TENM2, SF3A3, CCDC148, EID2B, BSN, PAIP1, RGS17, WNT4, DIDO1, NOLC1, CHTOP, EIF2B5, PCDHA8, PKD1, GDI1, PLEKHM3, KLHDC10, XRCC1, PGF, EP300, APBA1, IFT38, SERPINI1, DDX23, CHST12, PCDHGB7, SPATA7, PTK7, FOXH1, MZF1, DCX, PLXND1, SNAP25, USP13, GNG4, CPE, BLTP3B, PCDHGA2, SSH2, LSM3, CBX6, BEX1, ZNF610, PRMT2, KLC1, RAB11FIP3, SERF2, CDK5RAP2, PCDHGA1, OR2B6, NUFIP2, KPNA5, SPOP, TBC1D8, DFFA, PALS1, PCDHA13, ZFR2, SYNGR1, VWA1, KHDRBS3, TSEN2, EFHC1, PKN1, ZBTB21, RNF38, CNIH2, MAPRE3, MAP2, ZNF529, HIPK3, BRD10, RBSN, NMNAT2, ZNF625, AKAP13, PDCL, GNAS, NUP133, MYG1, VEZF1, PACS2, SGCD, FANK1, PTPRD, TSTD2, HDAC5, TUBA1A, CRIM1, CEP170, ERICH3, PCDHGA3, SOCS7, ZNF358, SRRM1, ZBTB33, SLC4A1AP, MAP4, RANBP6, SCN3B, PPP1R37, ZNF20, FAR1, MBD5, ATG4B, RAB3GAP1, CERS6, ZNF655, SOAT1, EXOSC10, POU6F1, AMIGO1, DPCD, ZNF638, WWOX, C12orf76, HDLBP, DTX3, INA, TIMELESS, H3-3B, RFX2, MAPK8IP2, APP, HNRNPA3, HCFC2, TCEA2, PTPN23, TSPYL4, CDH6, ZC3H10, ZNF10, NDN, PCDHA3, PCDHGC5, PYGO2, MAP6, SMIM29, RAB11A, BEX2, COA5, HOOK3, SEZ6, SETD2, CD59, GPR173, TMX4, KCNJ3, EHMT2, NPM2, LYSMD2, VAPB, PCDHA2, UROD, GKAP1, PHKA2, FYCO1, OLFM1, ZMYM4, TMOD1, BRD2, OBSL1, CASC3, BAIAP2, ZNF148, APOBEC3F, CAMK2D, IFI27L2, RBM5, QRICH1, PCDHA5, CPEB4, FEM1A, MPHOSPH9, NOL12, RGN, RPL7L1, RAI1, MAF1, NGRN, PSMC2, CDC42EP4, MAPKAPK2, GTF3C1, PPIA, VPS45, C16orf86, CHPF2, TRUB1, PIGB, FBXO11, BAZ2A, RNF150, PSIP1, IRF2BPL, BSDC1, NREP, TSLIG2, NYNRIN, KCMF1, H2BC21, FRRS1L, GSTM3, PCMTD1, RNF208, RANBP3, SLC25A29, CNOT3, ZFP28, BRSK2, RASAL2, CSNK1G1, ARMCX6, TIMM17B, RIPPLY2, SPIRE1, PCDHB13, GATAD2B, CD2BP2, DGCR6L, ACTL6B, SYT17, ZNF589, ELF2, NUP214, ARL14EP, CLSTN1, HOXC5, RUNDC3A, ZFHX2, RC3H1, PCDHGB4, BGLAP, VPS50, FZD3

Column: OTT-6-447-S4.xml.xls-t-test_p-value_threshold_0_01-Unnamed_100
Caption: Health. The fold changes of genes that were upregulated in cancer are also reported (**Supplementary Table 4**)  The fold change of genes that were upregulated in cancer
Genes (345): ATG12, PIK3CB, SOWAHA, RSRP1, CAST, FAF1, WFS1, PPP4R1, RAC1, GLS, AAK1, TRIM38, TAP1, ENTPD6, ATOX1, H3-3A, WASHC2C, LGALS4, PSMG3, TATDN2, CEBPZ, QTMAN, ZNF609, ZNF282, CMTR1, APOL2, TBC1D22B, CTCF, NOL4L, CAPNS1, LAMP3, APP, IRF9, KPNA2, YWHAG, CASP2, AQR, ZNF746, OPTN, SLC12A7, G3BP1, RAPGEF6, RFX5, DRAP1, ERBIN, PRKD2, GABBR1, SLU7, ZC3HAV1, ANKRD9, DPP8, RNF213, IFI44, AGPAT1, HNRNPA2B1, ITGA6, RNF25, PNKD, SHISA5, NRAS, SS18, VAMP1, ENTPD1, CASP8, CDC42SE1, CCDC107, IGSF3, PPP1R12A, TJP1, HNRNPK, LUC7L3, FLVCR1, EDF1, HSP90AA1, CCND3, LYPLA2, VPS13A, AKAP1, GDI1, TPP1, BIN1, GPSM1, PHF11, CD47, PARP12, IPO13, PGAP2, TCTN3, TRIM22, USP14, BRWD1, RECQL4, SLC22A5, APOA2, RBM10, ATP2C1, AP4B1, ERGIC1, COPS7B, EIF1AD, RIPOR1, KDM3B, SCPEP1, BUB3, NUP42, DROSHA, MLH3, ZFYVE26, SRPK2, CCT3, TSLIG3A, CCT6A, SPTBN1, SETD2, BTN2A2, IRF3, ABCC5, USP33, SOS1, CHMP1A, PGLS, STAT1, CLIP4, TAOK3, RBM17, POLR1G, KANSL3, ADAR, UBE2C, CCNK, MSL1, CDIP1, B3GALNT2, SYMPK, MED12, ZNF207, GIT2, SP110, MAP3K11, TAP2, SNW1, MACROH2A1, CNOT4, PSME2, SEC31A, SAMHD1, RRP1B, SMARCC1, EPS15, GOLGA6L4, MAN1B1, MDK, MAPK1IP1L, C10orf88, MED29, SLF2, UBE2Z, TTLL1, FNIP1, MYG1, PPP1R35, VWA8, C2orf69, HLA-A, ZBED3, LRBA, ATP1B1, UBD, RASSF4, UBAP2L, ZNF581, ZBTB3, AKR1B10, SMG7, BIRC6, CDC42BPA, LRRC37A3, R3HDM1, TTL, LGALS3BP, FANCD2, CHD7, YWHAB, ATR, PLOD3, CAP2, AVL9, NCK1, MRM2, UNC45A, GTF2I, TTF2, TBCE, HMGN4, RETREG2, SKP1, EIF2AK2, SLC25A28, PML, TTC13, SOX12, IFI27, BRAP, HLA-F, CNP, DCAF7, ANKRD17, MID1, KCTD6, SORT1, ELOVL2, TCOF1, HTATIP2, WASHC2A, EIF4E2, RNF31, TMEM62, LOC728743, ZNF322, RGP1, YY1AP1, TEX264, PDCD5, TPI1, GPR176, SATB2, PRCC, BRCC3, BTBD7, KDELR1, VPS8, SET, VPS52, OXCT1, RAB3GAP2, COG2, ANXA11, SLC38A9, TMEM267, LARP1, CUL7, FIG4, TARBP1, GM2A, CD99, MYL12B, PEBP1, FAM50A, TOMM70, PTCD1, KHDC4, CYSTM1, GLA, CDKN2A, RNF216, DDX27, ALMS1, FAT1, BTN2A1, CDCA4, USP21, FANCF, CCL18, CHD1L, HMMR, SNRNP35, STAT2, DTX3L, ADCK2, GLYR1, C11orf68, NEDD4L, CCDC61, TMEM161B, NCOA6, PPDPF, SPG11, DCAF16, PRRC2C, GNS, EPSTI1, LRRC8D, E2F3, ABCB1, ARMC8, NARS1, POLR3A, RPL17, HLA-C, LNPEP, MICB, FAM234A, HNRNPU, CDT1, MAP2, MIF4GD, GON4L, DDX24, NUB1, MVB12A, DAG1, TAPBP, SHTN1, KPNB1, NFIB, ZSCAN29, RALBP1, ZNF623, SAMD9L, NECAB3, NFE2L1, VPS13C, XPO1, ATP6V0E1, IRS1, C2CD3, PA2G4, CDC42SE2, HMGXB3, UBA7, SP100, CKAP2, PPIA, CUTA, HLA-B, PTMA, AFTPH, SMAP2, HLA-G, NLK, YEATS2, SDAD1, HARS1, BCCIP, AKIP1, YLPM1, OTUD6B, VPS33B, ZFC3H1, ASXL2, ZNF337, PABPN1, TFG, ZSCAN9, ZBTB33
